Paper: PMC8076324
Source: Rummagene, which extracts columns of genes from supplementary tables. Genes are given as human symbols even where the study used another organism, and not in the table's order.

Column: 41598_2021_88258_MOESM6_ESM.docx-0-Gene_name
Caption: Analyses revealed that SCD5 expression was negatively correlated with multiple cell cycle regulators (Table **S1**)  Supplementary Table 1
Genes (10): CCNB1, CCND1, CCND3, CDK1, CDK10, CDK2, CDK3, CDK4, CDK6, CDK7
